Gene lists read by software from the paper's tables and supplementary files (Rummagene). Names were converted to human gene symbols, whatever the organism studied; row order is not kept.

Genes (31): ACAN ALPL ARG1 COL10A1 COL1A1 COL2A1 COL3A1 COL4A1 COMP CSTA CXCL8 EDIL3 HAPLN1 IDO1 IGFBP5 IL6 MMP13 MT-CO2 NDRG1 PTX3 PYCARD RPS9 SOX9 SRGN THBS1 THBS2 THBS3 THBS4 TNFAIP6 UCHL3 XYLT1
Column: fimmu-08-01638.nxml--Primer_sequences
Caption: at better selecting proteins that were modulated by the crosstalk between cells. We identified **2**  Proteins identified in the secretome of chondrocyte/adipose stem cells (ASC) coculturesPYCARDCSTASRGNXYLT1THBS1PTX3EDIL3UCHL3IGFBP5COL4A2NDRG1ARG1

Genes (12): ARG1 COL4A2 CSTA EDIL3 IGFBP5 NDRG1 PTX3 PYCARD SRGN THBS1 UCHL3 XYLT1
Column: fimmu-08-01638.nxml--Gene_name

Paper: PMC5712679
